Paper: PMC12839322
Source: Rummagene, which extracts columns of genes from supplementary tables. Genes are given as human symbols even where the study used another organism, and not in the table's order.

Column: cancers-18-00211.nxml-Table_A2-Genes
Genes (39): ACSL6 ADAM32 BBS5 CHFR DENND2C DNM3 EPM2AIP1 FUZ GAL GNG4 GSTM3 KLF7 LARP6 MLH1 MYEF2 NHLRC1 PAX9 PCDHGC3 RAB32 SCRN1 STC2 TMEM176A TMEM176B TTC9B TYW2 VANGL2 ZNF256 ZNF287 ZNF345 ZNF347 ZNF350 ZNF461 ZNF470 ZNF518B ZNF530 ZNF570 ZNF665 ZNF790 ZSCAN18

Column: cancers-18-00211.nxml-Table_A3-Genes
Genes (23): CABYR EPM2AIP1 FUZ LARP6 MLH1 NHLRC1 NUP210 PAIP2B PCDHGC3 PPP1R9A PYGO1 SPAG16 STOX2 TTC9B TUB VANGL2 ZNF300 ZNF415 ZNF512B ZNF518B ZNF530 ZNF549 ZSCAN18

Column: cancers-18-00211.nxml-Table_A4-Genes
Genes (38): ALDH7A1 B3GNT5 B3GNT7 CBLN3 CD109 CLIC1 CMYA5 ECHDC2 EID3 EMP3 FABP5 FAM50B FBXO17 FCHSD1 FERMT1 KCNB1 KHNYN LRRC34 LRRC61 MARVELD1 NIPAL2 OSMR PDLIM4 PPCS PYROXD2 RAB34 RBP1 STEAP3 TCEA3 TOM1L1 TRIP4 TSTD1 TTC12 TUBA1C VILL XKR8 ZDHHC12 ZIC5

Column: cancers-18-00211.nxml-Table_A5-Genes; cancers-18-00211.nxml-Table_5-Gene
Genes (5): CMBL NMNAT3 OCIAD2 RNF208 TMEM220

Column: cancers-18-00211.nxml-Table_2-Gene
Genes (10): CHFR MLH1 TMEM176B ZNF347 ZNF350 ZNF461 ZNF470 ZNF530 ZNF570 ZNF665

Column: cancers-18-00211.nxml-Table_3-Gene
Genes (10): EPM2AIP1 FUZ MLH1 PCDHGC3 SPAG16 TTC9B ZNF415 ZNF518B ZNF530 ZNF549

Column: cancers-18-00211.nxml-Table_4-Gene
Genes (10): EMP3 FAM50B FBXO17 FCHSD1 KHNYN TRIP4 TSTD1 TUBA1C VILL ZDHHC12
